Paper: PMC12317986 (part 1 of 2)
Source: Rummagene, which extracts columns of genes from supplementary tables. Genes are given as human symbols even where the study used another organism, and not in the table's order.

Column: 42003_2025_8586_MOESM1_ESM.pdf-8-Agnostic_Overall
Genes (20): JAM3, BMP4, CSF2, IL4, TGFB1, JAM2, TNF, CSF3, BMP2, TIMP1, IGFL3, VWF, CFD, MELTF, MUC1, IL10, HPX, CSF1, KIRREL3, HP

Column: 42003_2025_8586_MOESM1_ESM.pdf-8-Sender_Focused
Genes (20): TIMP1, CSF3, GDF5, FGF7, FGF10, MELTF, ANGPTL4, TGFB2, BMP2, CFD, CCL3, JAM2, ANG, MUC1, TGFB1, BMP4, ADM, CSF1, JAM3, MPDZ

Column: 42003_2025_8586_MOESM2_ESM.xlsx-Supplementary_Data_4-Supplementary_Data_4_Specific_markers_expressed_by_cartilage_meniscus_SynoFP_and_SCB_in_normal_and_OA_conditions
Genes (350): S100B, GSTO2, NR4A2, DRC11, CHI3L1, INHBA, MIF, DOK5, FMOD, DDX3Y, FRZB, COL11A2, CCDC85C, GPC6, PYCR1, ELF3, CYTL1, STK39, SNAPC1, FAM227B, MELTF, KRT18, PODNL1, ADAMTSL2, DMRTA1, CTHRC1, BEX3, TAC1, TCEAL6, FBXO30, TNS3, PPP1R16A, DSP, DMKN, COL11A1, SAA1, SERPINA1, DNALI1, FST, CHI3L2, CGREF1, KHDC1, MRPS6, CHADL, DDIT4L, SPINT2, MCOLN2, FBXO2, PHLDA1, TUBB2B, GPSM1, MT1H, SDC3, KCNT2, LDLRAD3, LVRN, SH3TC1, HMOX1, CFAP210, FMN1, TIMP4, COL27A1, CHAC2, TIAM2, TNFRSF11B, MEI1, SOX8, SDC1, RFLNA, SSTR2, ATF7IP2, FXYD2, ITIH6, PEG3, IFITM10, SLC26A2, SLC26A4, IBSP, MALL, STK26, OGN, SMO, TSPAN13, TIMP1, NICOL1, NDNF, MIA, ABCA5, ADGRG6, S100A1, FGFRL1, FAN1, MIMS1, TXNRD1, CNMD, BANK1, C3orf70, BOK, TXN, RNF212, NEBL, SEMA3E, GREM1, DSG2, AGPAT5, SERPINI1, FOXD1, BAIAP2L1, ECHDC3, SMOC1, B4GALT6, UBASH3B, GPRC5C, TMEM8B, TGFBR3L, SDC4, MCOLN3, MT1G, EDIL3, CHPF, CLCF1, SLC14A1, DDAH1, PAPSS2, GALE, SCIN, BARX1, CST6, FOSL1, BMP2, RAB11FIP4, KIAA0513, SLC20A1, BMP6, NRK, BAALC, TSC22D1, CDH19, CYP3A5, GALNT8, NUPR2, SGMS2, HILPDA, HHAT, ENHO, PIEZO2, SEMA3D, OXT, DUSP14, KCNMA1, KIAA1549, C1QTNF8, PARM1, SERPINA5, G0S2, SOD3, ERG, H1-1, TPD52L1, PRKCZ, CLXN, OMD, USP6NL, PACSIN3, BAMBI, TRPV4, PON3, TVP23C, EGFLAM, CD79B, LIMCH1, PCSK1N, KIF13B, SERPINE2, ECRG4, CSGALNACT1, KALRN, RCAN1, CNTFR, ZNF385C, SDK2, CCN6, ADPRHL1, TF, CLCN4, TCEAL2, PTHLH, BEX5, SHISA2, CFAP68, OBSL1, MOXD1, BNIP3, BEX4, CYP26B1, FOXD2, ACAN, ANKH, STEAP3, CPE, MMP3, FGFR2, FGGY, STC2, SOX6, C1QTNF4, MRAP2, GAREM1, ATP1B2, ANOS1, RHOD, CABCOCO1, UBFD1, IVNS1ABP, SERPINA3, DYNC1I1, ROR2, FGFBP2, COL9A3, HS3ST3A1, SPP1, RAMP1, CDK2AP1, SCNN1A, GPT2, PEBP4, B3GNT5, DNAH11, TPD52, SLC44A3, SDC2, SIPA1L1, RHOBTB3, MAP2K6, BEX2, ERRFI1, GLIPR1L2, CRISPLD1, SULT1C4, FBLN7, MGP, CIMAP3, COL9A2, NIBAN2, HAPLN1, TSPAN6, RARRES2, CHRDL2, GPRC5B, ARMC9, MLF1, FGFR3, CTH, ZNF385D, ITPR2, COLGALT2, CHAD, GDF10, RSPO2, MUC1, NUCB2, PDPN, QSOX1, SOX9, MYOM2, DLX5, TNNT3, POPDC3, FOXA3, ACSF2, ITGA10, ALDH1A2, MATN3, SCRG1, WWP2, VEGFA, SCUBE1, CLEC3A, WIF1, KCNK5, SAMD4A, NPAS3, ITM2C, CCN2, MLLT11, AOPEP, KRT8, BHLHE41, HHIPL2, WSCD2, RORC, HDAC9, MSMP, FGF2, CSPG4, NIPAL1, TTLL7, LRIF1, UNC5C, IL17RB, WFDC2, SLC16A10, TSGA10, FAM162A, HLA-G, APOD, PDE7B, BOC, SMOC2, COL9A1, TSLP, PPP1R3C, FGF1, SEMA3A, SLC38A3, CHMP4C, MDFI, LCN2, NKX3-1, PHYHD1, TRIB3, COL2A1, KCNQ5, TNFRSF12A, ENPP1, CHDH, XYLT1, HMGA1, VIT, PXYLP1, MPPED2, HSPA6, ATP1B1, CRACR2B, SNORC, METRN, CDC37L1, LAG3, CFH, PIM3, GLDN, TUSC3, GALNT18, FZD9, KIF9, CHAC1, RBP4, SUCO, CDKN2B, ORMDL3

Column: 42003_2025_8586_MOESM2_ESM.xlsx-Supplementary_Data_4-Unnamed_4
Genes (317): THBS3, NRP2, ANPEP, PPP1R13L, SIX2, COL6A3, ORAI3, PLS3, CRTAC1, IGFBP4, CCDC3, FHL1, RSPO3, HNRNPA1L3, CIAO2A, LNX1, HSPB8, TASOR, LSMEM1, PXDN, RHOB, RARRES1, GRB10, PTGES, CISH, FSTL1, VCAN, FABP3, SLFN11, C10orf105, OLFML2B, HSD3B7, NTRK2, LAMC3, PTGIR, C1QTNF1, GET3, C1QTNF2, LOXL4, SRPX, KLF9, CDC42EP1, ABI3BP, THBS2, COL1A2, TMEM200B, FAXDC2, ACKR3, ADAMTS2, IFIT1, NINJ2, FNDC1, SERPINF1, FBLN1, SFRP2, CZIB, FAM43B, KIF1C, SEMA3C, CIAO2B, KLF15, IGF1, ANGPTL1, PTGFR, MSX1, SHFL, GNB5, PLK2, PLPP1, COL8A1, C1GALT1, CCN2, COL3A1, NDRG3, PROCR, TLR4, DPYSL2, COL1A1, GSTM5, PCDH17, CEBPD, BBS9, SLPI, STEAP2, CD82, RIPOR2, FAM180B, MTSS1, TPRG1, COL14A1, TWIST1, CRAT, TNC, LOXL1, CD276, PCDH18, MRGPRF, PGM2L1, SFRP1, COL4A2, PTN, MXRA8, DHCR24, LMO2, DENND10, ELN, TWIST2, KHDRBS3, S1PR3, NBL1, SMIM3, SQOR, MAP1A, DKK3, LOXL2, BICC1, KCNK15, HSPA2, ITGA11, AMOTL2, HOXD11, P4HA3, ROBO3, FEZ1, C14orf132, PLXDC1, TAGLN2, MAMDC2, GPX3, FAM110B, VIM, SIX1, KCTD11, SULF1, PDGFRA, SLC48A1, CIART, LRRN4CL, TMEM97, DPT, DEFB1, S100A4, NIBAN2, F5, BMERB1, ADAMTSL4, EPDR1, TMEM100, COL5A1, CYP4B1, ASPN, OLFML3, AKR1C3, ANGPTL7, ABL1, TRIM25, HOXD9, VWA5A, LAMB1, C1orf54, PLPP3, DMAC2L, PLOD1, CDH11, F3, GMNN, C1QTNF7, RAI14, GSN, PDLIM3, NNMT, LTBP2, KCNE4, ZFHX3, TSKU, FGD5, HTRA1, CDA, BMP1, TRIM7, ANK3, MICOS13, THY1, MTHFD2, ECM1, PPP1R14C, CNOT8, GPNMB, ETNK2, GPX8, KHSRP, HYCC1, GAS2L1, HAS1, CDH13, MAP1B, CRISPLD2, MICOS10, DPP4, DDIT4, AHR, TGFBI, EXT1, MEDAG, DLX4, TMOD1, SGCA, FRMD6, LAMA4, CYP1B1, PDLIM7, PHLDB2, CUEDC1, CCND1, SHOX2, SCX, BASP1, WBP1L, CCN5, LHX9, THBS4, VSIG10L2, CYRIA, BMP4, CREB3L1, YAE1, PRUNE2, CHD1L, SNTB1, SSC5D, CAPS, CIMAP1B, CFI, NLGN2, PDGFRL, SYNGAP1, DEPP1, ID3, COL15A1, CACHD1, FZD1, FGF7, DIPK2A, DIO2, MEOX2, ANGPTL5, AGAP1, LEFTY2, GLRX, MYOC, IL6, IGFBP7, XG, TNFSF10, CXCL12, TBX3, TIPE3, IRAK3, SFRP4, CLIC6, MX1, STEAP1, COL4A1, SLC66A3, KIRREL1, SLC9A9, RAB31, WNT5B, C1QTNF3, RBIS, ABL2, A4GALT, CFAP410, TPPP3, GFPT2, ZBTB7C, CRLF1, MSX2, PRXL2C, MMUT, INTS6, H2AC25, EDEM2, COL18A1, CEP15, ACTC1, SMOX, ASS1, MYO1B, TGFB3, C1R, FADS3, PRSS23, TRIM29, IFI6, IRX2, NFATC4, NR2F2, MXRA5, HEXD, CADM1, ANTXR1, AQP1, TNFAIP6, TCEAL7, OSBPL5, GSC, RETREG1, FILIP1L, MMP14, ZC3H12A, DNAJC18, AOX1, SIX3, LHFPL6, SERPINE1, HRCT1

Column: 42003_2025_8586_MOESM2_ESM.xlsx-Supplementary_Data_4-Unnamed_8
Genes (1241): UBE2L3, SMCHD1, GZMK, DUS1L, PTPRE, ARHGAP26, JAK1, G6PD, MAP2K3, ANKRD13D, MYO9B, DNM2, G3BP2, XPO6, RCE1, ELOVL5, KLRD1, SLC25A26, IFNAR2, PLAC8, CASP4, ING3, MSN, TAGAP, TNFSF9, RPL27A, ARF6, BRD9, GSTK1, STARD3NL, LCP1, HSH2D, CHFR, ZZEF1, EVI2A, DUSP8, PPP2R2D, CORO7, ZNF92, DEF6, TBX21, HBB, ARL4C, KLRG1, PIK3CG, MATK, TSC22D4, MT-ND3, CHST7, B4GALT5, ZNF276, RPS27, PRKAR2A, RBM33, ABHD3, SYNE2, UBN1, NDE1, ARID2, P2RY10, PITPNC1, ENSA, CD8B, NBPF19, UBR4, STAT5B, EZH2, IL2RG, GSE1, RAB8B, NFKBIB, RAB27A, FAM133B, ATP5F1D, ETS1, PPM1B, MOB1A, TNFSF14, CYFIP2, PIK3AP1, GDF11, RCAN3, LAIR1, B3GNT2, DEDD2, GPSM3, MTREX, HSP90AA1, CORO1A, PAG1, RCC2, CD6, KPNA2, STX11, CD37, TNFRSF18, GYPC, HOPX, CARD8, VTI1A, SIRAL2, RELB, UBE2N, NOL4L, TMEM120B, ZFAND2B, ZNF430, GIMAP4, SLA2, RAP1B, KDM2B, ZAP70, CD74, AGPAT3, CFL1, FAM177A1, MCOLN2, CBL, PKN1, ARHGAP4, SYNRG, ATP5IF1, CDK17, GPBP1, AAK1, UBALD2, GRK6, CHERP, LYN, SH2D1A, NSMF, TSEN54, MVD, SMIM12, RMND5A, RPL27, C3AR1, CD8A, FERMT3, A1BG, ICAM3, CXCR6, SC5D, TRIM33, MT-ND6, HOXB2, CD247, ATXN7, APOL6, PCSK7, GABPB1, KANSL1, DOCK2, FCGR3A, BTN3A2, BORCS5, TINF2, ATP2A3, CCL5, CMC1, EBP, GDE1, GLIPR2, MYO1G, RPS29, GPR65, ASXL2, AKIRIN1, RABIF, NBEAL2, SELPLG, PMAIP1, EPSTI1, GFOD1, PRR5L, CLP1, TRMT10C, PSTPIP1, H2AZ2, PDCD4, CRYBG1, PIK3CD, SLC30A1, ATP5PB, LAPTM5, GIT1, SASH3, YWHAB, ARHGAP9, DPP9, BATF, NOTCH1, ANKRD12, APBB1IP, GCLM, SATB1, NCS1, CDC42, CPT1A, SNRPB, PIK3IP1, POLG, MTFP1, TCIRG1, EZR, NCBP3, NFATC2, HDGF, LLPH, CD69, CYBC1, CDCA4, BCL7B, TOPBP1, POM121, CDK11B, PLEKHG2, RIPOR2, TIMM29, SH2B3, GATA3, SURF2, OAZ1, ARHGAP45, ABHD17A, ATP6V0D1, ITGAL, SLFN13, CD226, F2R, RPL28, ZFP36L2, DHCR7, CD96, TENT5C, CRLF3, SACM1L, YWHAZ, UBE2L6, PAIP2, ZNF350, GPR18, PTK2B, ARHGAP15, PLAAT4, CD3G, MALT1, CFLAR, IL2RB, ABHD17B, COMMD5, MOB3A, ZDHHC18, FCMR, C21orf91, DUSP2, GTF3A, LAT, RNF125, RNF44, CCDC69, BICDL1, TPST2, BST2, KRAS, SLC35E1, LFNG, CRTAM, LEPROTL1, EXOG, STK17B, ARHGDIB, PHACTR1, RASSF2, PPP2R5C, ANKRD11, MAP2K1, ALG13, GRAP2, TMC8, PFN1, MADD, CXCR3, ABCF2, KLRF1, RBM39, ENTPD4, TSPAN14, CYBA, CCDC88C, BAK1, HPCAL1, CALM1, ZNF281, CFAP298, ODF2L, FYB1, RNF213, RGS2, CTSW, KMT2B, PSMB9, NFKB2, MARK2, ACSS1, SH2D2A, PLEKHA2, MAP3K1, CTU2, MAZ, ATP5MF, RAC2, OSTF1, RFTN1, CSNK1D, RHOG, TBK1, JOSD1, LPAR2, SPOCK2, TENT4B, TSTD1, ATG4D, MKNK2, SCAF11, CYRIB, RANGAP1, CELF2, IL1B, RIT1, REXO1, TPM3, GGA1, CHD6, FRMD8, GIT2, CMTM6, SH2D1B, SLAMF7, ITGB2, RAPGEF6, PRXL2C, PPP1R2, SIPA1, CCSER2, CNN2, IL16, TMEM181, ATF6B, YPEL5, ACAP1, PAK1, PREX1, TBC1D10C, LRBA, AGO2, KLF6, RNF126, ARRDC2, NFKB1, SKI, EVL, CDC34, CYTIP, ZNF335, ETV3, ATF7IP, GZMA, PSPC1, DOCK8, MIS18BP1, TRIM26, EVI2B, DIAPH1, HELZ, MAPKAPK2, RBM15, ODR4, OTUD5, CASP1, NFATC2IP, GPRIN3, PTTG1, CTDP1, MSL3, KIF2A, EFHD2, TMPO, WIPF1, CHD3, SIRT2, PPTC7, NRAS, PTPN22, PRMT9, APOBEC3G, CYB5R4, LCK, NLRC5, MTMR9, VAMP8, SYAP1, BCL9L, PITPNM1, FAM107B, TTC38, ITK, AKAP13, TMSB10, DGKD, SLC38A1, TLE5, GNLY, CNOT6L, HLA-DPB1, RABGAP1L, PGAP6, IFNG, CD53, RPL23A, FMNL1, SETD2, TRABD, FAS, ZNF655, SLBP, TMUB1, FLNA, PDE4A, MAP2K7, NSMCE3, ADA2, CHST12, SERPINB9, ATP5F1E, LCOR, MCTP2, HIC1, RHOF, E2F4, GGA2, TENT5A, RBM14, AUTS2, NHERF1, CHD7, HCFC1, DNTTIP2, NFKBID, MAPRE1, ATP5ME, TES, ATP5PF, SUB1, ISCA1, ANTKMT, NAA50, ADAR, GON4L, S1PR4, POLR2J3, MT-CO3, CNOT1, TMEM71, TAP2, HMCES, FAM53B, JADE2, CPD, RAP2C, PARVG, B4GALT1, PIM1, UBE2O, PLEKHO1, CEP78, CHST11, CD84, RPLP2, MYO1F, RALGDS, MAGOH, DNAJC5, GLCCI1, RALA, NIPA2, ARHGEF1, PIM2, XCL2, TWF2, GBP5, TCOF1, IL7R, ILRUN, EXOSC6, BID, FBXO34, POU2F2, RIN3, CCDC93, NIBAN1, CCL4L2, USP3, MTERF4, SHFL, HLA-B, TOR1A, RASA2, RASGRP2, IRAG2, CHMP1B, PILRB, TESK1, SPRTN, PSME4, CRTC2, MTF2, KLRC2, GCC2, TACC3, PDE4B, USF3, USP36, ZFYVE28, PIK3R5, ERBIN, RNASET2, HNRNPUL1, MLLT6, PTPRC, TNFRSF4, BCL2L11, STARD4, ARPC2, STK40, APOBEC3C, LPCAT1, GPR183, ADAM8, FBXW7, SPTAN1, FGD3, HLA-DPA1, TBCC, PPP1R18, MECP2, ATP11B, SAMD3, JCHAIN, GK5, ITGAX, TNRC6B, CERT1, ADGRG1, SRSF7, RNF149, CLEC2D, SH3KBP1, ATP5F1B, GNA15, PPP1R14B, LRRC8C, PPP4R3A, ZNF267, JAML, RBM38, ST8SIA4, ATP5PD, PARD6G, CYTH4, RHOH, ACTN4, LYAR, RNF166, RBM23, C16orf54, DCK, CYLD, EOMES, SIGIRR, SPN, NPIPB5, HIGD2A, FDX1, AKAP17A, H1-3, GPX1, ANKRD44, CXorf38, PDCD1, HLA-DQB1, TUSC2, ATXN1, FAM117A, ATP5F1A, TRIM11, ATP5F1C, NUP98, CCL3, PAN3, REL, ZCCHC2, SYTL1, GNPTAB, HERC1, SORL1, TIGAR, TMSB4X, UBB, CD44, WHRN, FAM13B, LSM1, ADGRE5, GLA, CCR7, COX19, BRD1, RUNX3, TRAT1, INPP5D, GNG2, KLF16, CDC42SE1, RHBDF2, DNAJB6, ZBTB43, ALOX5AP, KLHDC4, ACTR2, SPON2, ARPC5L, TMEM238, CDK6, SNRK, TPP2, FRAT2, ZEB2, BCOR, RPL38, ZNF831, BCL2A1, PIK3R1, STAT5A, ARAP1, TNFRSF1B, LETM1, HLA-DQA2, MAPK1, ENC1, OGA, ISG20L2, MIB2, HLA-DQA1, TGFB1, UHMK1, VPS4B, LTB, ZNF224, AREG, FKBP11, ATP5MC1, SLC2A3, IKZF1, PACS1, CD3E, SAMD9, KCNK6, PLK3, RASGRP1, IL10RA, DGKZ, NASP, FAM78A, PRR7, BCL2, MLLT3, DOT1L, RELT, ELL, BTN3A1, ISG20, TAMALIN, NCOA2, OFD1, TBL1X, CTSC, HLA-DMA, HIPK1, ANXA2R, HES6, GPR171, NAP1L4, KDM6B, EHD1, IDI1, WDR26, SLC6A6, MCM6, MIA2, PPP6R1, ATG9A, CAPZA1, CBLB, EEIG2, HSPA8, IRF4, TFDP1, GSPT1, DENND1B, ATP5MJ, FOSL2, TRIM39, JMJD6, ZFP36, LBR, UCP2, TUT7, DUSP10, OTULIN, SPRING1, IL12RB1, ATP5MC3, CXCL8, CD58, FASN, BCL11B, ZBP1, ARID5A, TULP4, PPP1CA, MT1F, ATP5MC2, HIP1R, ARHGEF7, TAP1, TP53BP2, NIPAL3, HLA-DRB1, JARID2, CYTH1, RNF4, SP140L, TRIM22, ST3GAL5, SEMA4D, SUPV3L1, VPS37B, ATXN7L3, MOAP1, MYO5A, STAT4, MRPL1, CXCL3, PSME2, INPP4A, CMTM7, IRAK1, VASP, GZMH, GALNT11, JPT1, ATP5MK, RIC8A, RNF115, IL27RA, LLGL2, WDR55, GTF3C1, NCBP2AS2, STK17A, IFITM1, TAOK3, FHIP2A, CD7, MTLN, TENT2, MAN2A1, LAX1, POLR2B, PCNT, PAXX, ATP5PO, KIF20B, TNFRSF25, PDE3B, TRAF3, SPATA13, CBX6, AP3M2, HLA-A, IKZF3, ZSWIM6, ARIH2, JUND, GIMAP7, HMOX2, CASP8, RAP2B, NCF1, GZMB, OASL, PPP1R9B, SYTL3, TSHZ1, GPCPD1, CARD11, TCF7, S1PR5, NCR3, PDE4D, RASGEF1B, TMEM50A, SOCS1, UBE2G1, ACSL1, KLF13, MARCKSL1, ATP1B3, ERAP2, RAB5IF, SUPT5H, FAM174C, RPS6KB2, ORAI2, CCL3L3, TNFAIP8, CSK, UHRF2, GIMAP1, VAV3, COTL1, TRAF3IP3, HLA-C, SLFN5, NCOR2, MED15, MFSD12, SLA, CAMK4, SRRM1, PPP1R16B, BCR, GNA13, GATAD2A, MOB4, TLE4, DBF4, C12orf75, ATP8A1, GMFG, ZC3HAV1, PRF1, AGAP3, XCL1, NUP42, TIGIT, PPP1CB, IL32, BANP, OTULINL, DDX39A, TMC6, IDH2, CDK5RAP1, MSL2, PRKCB, TTC39C, ZNF431, TMEM273, CXCL16, HECA, KMT2E, OXCT1, SRSF2, LUZP1, NR4A3, BIN2, DHX36, ASF1A, NARF, RAB35, STK10, RNF138, LMNB1, MBP, FNBP1, PRKACB, TRMO, ATXN2L, CEMIP2, AXIN1, PPHLN1, TRAF4, MT-ATP6, S1PR1, ZC3H18, PTPN2, TNIK, ZNRF2, PTGER4, FGL2, FAM193A, KIF21A, WAS, PTP4A1, CNBD2, CDC42SE2, EHD4, C9orf78, CXCR4, CACYBP, ALDOA, APMAP, PPIF, STMN1, TNFRSF14, UBE2F, NKG7, OXSR1, DUSP5, CD28, CHD4, STK38, IRF8, ZBTB2, CDK11A, PGAP1, UNC13D, PLEKHB2, FBRSL1, PLEK, PDCL3, HSPE1, RICTOR, SLC10A3, ABCF1, CTSS, RAB8A, CNTRL, PRKCH, SKAP1, UBE2A, PRKX, SYNGR2, ZBTB24, MXD4, TNF, TRAPPC10, PAFAH1B1, CCL4, CENPF, TC2N, TNFRSF9, LITAF, MAPK8, SLC15A4, MAX, SINHCAF, RNF19A, SETD1B, HLA-F, ECPAS, CCND2, EGLN2, TMEM123, CNOT2, DIP2A, SMAP2, CMIP, TNFAIP3, WDR82, HSPA14, PYHIN1, SELENOT, PHF12, PTPN4, DHX9, EEIG1, LCP2, B2M, PLEKHM1, EDEM1, IL4R, FKBP4, RFX1, KLRB1, TGIF2, SP140, STXBP2, CD5, CD4, ATG2A, PLEKHF1, SNN, TYROBP, UBA6, FBXL20, ATP5MG, PHF20, CD48, IRF7, HAVCR2, ITGB7, IL21R, HES4, EPB41, NDUFS5, MOB2, SRRT, STARD7, DUSP4, ITM2A, HYCC2, F8A1, ARAP2, JMY, CST7, BTG1, HPSE, DNAJC9, CCZ1, SLC25A5, ZNF394, CCDC12, KCTD20, METRNL, HCST, ARRB2, DENND3, N4BP1, RAMAC, RASA3, RANBP2, RASAL3, RAPGEF1, SLC25A19, ZNF101, MACO1, ADA, ABT1, PRDM1, CXCL2, PXN, ADAM10, BRD7, GCLC, SMC4, ABCB1, GAK, FASLG, KDM6A, RALGAPA1, RESF1, NR3C1, MYH9, PABPC1, CREM, FBRS, TRAPPC2, OCIAD2, AQP3, FBXO33, AKNA, ISG15, GRB2, DNMT1, GOLGA8B, SRGN, CLIC3, SLC7A5, PTPN7, PRPF38B, CHRAC1, CCDC88B, CREBZF, LPIN1, RPS6KA3, CD300A, RTF2, PBX4, CD52, PAF1, OGT, LYST, CMSS1, PTPRJ, HLA-DMB, TLE3, RAB11FIP1, EML4, RPS10, TBC1D2B, NCKAP1L, DOK2, DOCK10, SBF1, PDE7A, SLFN12L, LYSMD2, RCOR1, IQGAP2, MAP3K2, LASP1, DYRK2, TFIP11, CMTM3, LAT2, HLA-DRA, DR1, TMEM170A, FCER1G, KCNAB2, YAF2, CMC2, TBCD, LPAR6, AOAH, HNRNPL, SIK3, GABARAPL1, GLIPR1, EMB, CD83, RASSF3, GZMM, SIRT7, ZHX2, NUP50, RASSF5, ZNF217, RGS1, LRCH4, DDHD1, FOXK2, DOCK11, RC3H1, RGS19, ICOS, ABRACL, BUB3, USP9X, SMIM13, CD2, STIM2, CARD16, FRYL, ZNF26, MT-ND1, ITGA4, ITPKB, ANKRD49, POLR3E, TRAF1, MED23, USF2, GRAMD1B, IP6K1, DDX6, PPP4C, CTPS1, BIRC3, PRELID3B, ARHGAP25, GRK2, BAZ1A, CCND3, LMBR1L, ARID1B, WDR74, ADCY7, METTL9, MGAT4A, KAT6A, TUT4, SLC66A2, PARP8, H3-3A, ZNF331, LIMD2, POLB, GBP4, STK4, ANKRD36C, HGSNAT, EMD, PTMA, HERPUD2, HCLS1, MAP7D1, VAV1, GTPBP1, ELF1, CKAP2, IDS, SYTL2, MT-CO1, ARHGEF3, VPS26C, ORAI1, TESC, NFATC3, SARAF, NUP210, ABI3, HMGN1, ARHGAP30, CSNK1G2, TUBA4A, P2RY8, CCNH, KDM5A, CD3D, ZBTB1, ARID3A, RNF168, CLEC2B, SS18L2, RUBCN, KMT2D, LPXN, ABCG1, HOMER1, PSME1, PCNX1, PSMB8, RNPEPL1, FYN, TRAF5, HLA-E, MT-CO2, HAUS3, SURF4, SSH2, PIP4K2A, GPR132, TAPBP, PHTF1, RILPL2, MFNG, SAMSN1

Column: 42003_2025_8586_MOESM2_ESM.xlsx-Supplementary_Data_4-Unnamed_12
Genes (1021): HTRA3, EEF2K, ADAM9, CALHM2, HYAL2, MERTK, EFNB1, TP53I11, MAN1A1, LGALS9, SLC66A2, ALDH1A1, ADAM10, TMEM176B, SNTA1, EPB41L3, GIMAP5, TNS2, BLOC1S1, TSHZ2, MS4A4A, SORBS2, CXCL2, BCL2L1, CTSH, ARHGAP6, ATP5MF, SYNE2, SLC12A6, SEPTIN9, CD36, HLA-DMA, ZEB2, PPM1L, BMP5, MT-ND1, FMNL1, CLEC2B, SNX10, CZIB, ACER3, IL4R, SLC11A1, CERT1, PLN, SH3D19, PLSCR3, SLC44A1, RELL1, KDM5D, LYL1, MRTFB, LAMA5, MTSS1, TRAPPC8, TASOR, AOX1, EBF1, AGTR1, DENND10, KYNU, VPS13C, FCER1G, TMEM273, ARL5A, ADGRF5, ACVRL1, TNFSF13, H6PD, CFD, LRRN4CL, CTSA, TRIM22, NDUFA7, TNFRSF14, CHST7, APOE, GRK2, CUEDC1, HCLS1, RAPGEF1, FBN1, RIN3, EVA1C, MAP1S, BOLA2, SLC31A2, IQGAP2, MARCKS, LGMN, WBP1, STAT6, PRG4, FAH, GCA, MUSTN1, FBLN2, GIT2, MEOX2, STIM2, CPVL, PLEKHA2, TRAF7, HSD17B11, ADISSP, SLC48A1, TYMP, FUOM, MTHFR, ABCA1, FKBP5, ADIRF, PGM5, TTYH3, CDH5, NCF4, ANGPTL1, CCL4L2, LAIR1, SEPTIN2, EPHX1, MT-ND4, DOCK9, FOSB, FILIP1, C2, IFNGR1, PODXL, ABCG1, TWF2, RUNX1T1, SKAP2, C1QA, TPCN1, RESF1, TMEM196, ABCA8, LGALS3BP, TTC28, TCOF1, MITF, PPP1R14A, CEP68, NTAN1, IKBKB, KCTD12, ARPC1B, IRF9, WASHC2C, FCGR2A, SYNGR2, TRIP10, ESAM, PSAP, HDAC7, TLE5, PET100, PRKAA1, TMEM100, ZDHHC24, OSBPL11, RAB4B, CHKB, RRAD, EMB, PEPD, DMAC2L, TCIM, GFOD2, TNFAIP3, CYBB, ICAM1, WDR11, NRARP, PLAT, TAOK3, DNAAF9, CSF1, B4GAT1, FZD4, ZDHHC12, IL3RA, JAM2, PRXL2C, DENND2B, VWF, CCL2, APOC1, F10, ARL4A, CD34, SNX18, FCGRT, IGF1R, TXNDC5, EGFL7, MT-CYB, HLA-DRA, MYLK, SLFN5, CH25H, ACTA2, TMEM140, ITGB2, DOK2, HLA-DQA2, DIPK2B, CMTM6, STAU2, CAP1, CARD6, CD302, ENDOD1, NHERF2, DDX39B, NID1, STARD9, PHLDB2, ALCAM, UROS, EFNB2, VSIG4, ARHGAP4, RASIP1, MAP1B, MARCO, LY96, SNX24, C1R, CYFIP1, RASAL2, PLVAP, ZBED1, MANEA, RSU1, IL10RA, AP1S2, VASP, CLEC14A, ALOX5AP, SMIM14, MGST2, CRIP1, LCN6, MMUT, SNX29, RBP7, MOB3A, PRCP, S100A8, STRADA, LFNG, UCP2, MAN2B1, ADGRG1, MICOS10, RCSD1, PTGIR, SLC2A3, CIMAP1B, RAMP3, ZYG11B, LMOD1, EPAS1, CSF1R, PEAK1, A1BG, SORT1, TJP1, FGR, RAMP2, TBXAS1, SH3BGRL, CST3, PCDH18, ADD3, KHDRBS3, SLC35D2, ZCCHC24, RNPEPL1, PLTP, SREBF1, POLR2J3, CPB1, MKNK1, SRGAP2, PCSK7, TMEM176A, EVI2B, PALM, ASAH1, MT-ND2, SMYD4, TFPI, MMP14, ZYX, ARHGAP18, APBB2, BKGD, AMDHD2, CBL, BACC1, DLC1, CTSS, S1PR1, CD4, PLAAT4, RAPGEF3, SNRK, OLFML2B, RBPMS, RAB11FIP1, DIAPH2, FRMD4A, TNFAIP1, ADAMTS9, AP2A2, CCDC112, CLN3, TACC1, SNCG, COMMD7, LDB2, SPON2, EEF1G, ARHGEF7, HSPB2, MGAT4A, PAWR, ATP6V0C, MAP3K11, PSMB10, COTL1, NT5DC2, SEPTIN1, PBX1, ZDHHC7, A2M, CTSC, MAST4, DUSP23, SELENON, SNX21, RREB1, ANKRD44, TMSB4X, FAM174C, PYCARD, MYH9, ANPEP, C5AR1, IFI44, PTGFR, TAX1BP3, CYBA, MECOM, HLA-F, SCO2, PDK4, GGT5, FLT1, BCKDHA, PARP14, FAM20A, KREMEN1, FCGR2B, TNFSF10, GNG10, MMP2, EIF4EBP3, MTG1, PODN, RTN2, C1S, CCDC50, RASSF4, COMMD9, ZNF518A, IL10RB, GIT1, SAMD9, HES4, ST6GALNAC6, RBMS3, PSMB9, ABCA9, HLA-DMB, TYROBP, IFNAR2, TLR4, RNASE4, PKP4, LYN, COL4A1, CMTM3, SHFL, HLA-DRB1, FMO2, ARHGAP20, MAMDC2, NFIA, CAMK1, PDGFRB, MSR1, SH2B3, ABHD16A, CDC42EP4, PLAAT3, NES, PALM2AKAP2, HEG1, CXCL14, SPOCK1, SLCO2B1, MT-CO1, ECE1, SLC27A3, FOLR2, FBLN1, TAMALIN, MCAM, MT-CO2, SCARA5, SPARCL1, STAB1, CLDN5, MGST1, PTPRG, EFEMP1, DUSP6, TIMP3, RPS6KA2, CD14, ARID1A, LCP2, MIF4GD, CSRP2, ICA1, PLEKHO2, KLF6, BAZ2B, IFI30, SNED1, ITPRID2, FCGR3A, ABLIM1, PECAM1, AGFG1, NCBP2AS2, NRP1, COL4A2, FNBP1L, IL18, ERCC5, CCN5, EPS15, ADH5, FBLN5, DOCK11, TSPAN14, ADGRA2, CORO7, GAA, PPL, SLC25A25, ZGPAT, CFI, MFAP4, ADH1B, VPS13A, APBB1IP, CXCL3, MAOA, TNXB, SEMA3C, DPYSL2, DBN1, USP9Y, LTC4S, BID, MT-ATP6, NCF2, CXCL16, RBPJ, LRP1, CDC14B, MS4A7, MT-CO3, LMO2, ERICH1, LRCH4, RIPOR1, SOX18, MAPK14, ZFP36, PHKB, LAMC1, TNFRSF6B, KANK2, MYL9, PROS1, ERAP2, FLNA, PSMA6, MFSD12, SMARCE1, HLA-DQA1, LST1, RGMA, MYH11, TCN2, TJP2, LPCAT2, IFI27, UPK3BL1, TNRC18, PKDCC, ACP5, IFFO1, FABP5, VAMP8, ITPA, AGPS, WASHC2A, SAMHD1, PHACTR1, ME2, IL33, AGO4, RNASEK, CLIC2, HSPG2, CASKIN2, EGLN2, HLA-E, TBC1D4, IL17RA, GPNMB, TRAPPC5, ACACB, RNF135, ARHGAP45, KLF2, MYO5A, TMEM135, COL6A3, LAPTM5, PAN3, ITGA6, ATP11A, PTP4A3, HIC1, DENND6A, ARL5B, TMEM37, CERS6, NUP42, NEXN, CORO1B, EGFR, RASSF2, SEMA4A, GPR183, HIF3A, KLF7, TPM2, NEGR1, PARP4, FERMT3, WNT11, ARHGAP17, ZNF264, TRAM2, ALDH16A1, FGF10, COA8, MCTP1, LAMB1, RCAN2, SYNE3, ATP8B1, MMRN2, TRIM47, MSRB3, GMFG, DCK, RWDD3, PPP1R12C, LTBR, MYD88, AOC3, ANKFY1, CD83, EFHC1, GIMAP1, PLEKHH3, FAM76A, SLC35F6, LRRC2, SPRY1, TRIOBP, MYCT1, GIMAP6, CFAP410, SLC8B1, DNM1, LIMS2, MFAP5, GABARAP, CDC25B, GNL3L, AKAP1, C3, NEURL1B, SH3KBP1, RAPGEF6, BMERB1, CALD1, CD163, MVP, LPAR6, BST2, GLIPR2, SLC12A7, TLN2, OLFML3, GET3, FYB1, LAMA2, LYVE1, EHD4, SHANK3, FILIP1L, CYP4B1, ARHGEF3, UBE2W, IFIT3, CADM3, AQP1, JAG1, CTSB, PDGFRA, ACSL1, NME2, FOXN2, MPP1, CFLAR, AXL, SPTLC2, CSK, ADGRL4, ARRB2, BASP1, RALGDS, ITGBL1, CAPN1, PDP1, CNDP2, WDFY3, ECSCR, GSN, GASK1B, UNC45A, PKN1, SOX7, RGS19, CTTNBP2NL, MRC1, VEGFD, USP33, CYRIB, ALDH3B1, ARHGEF10, HEATR5A, RAD50, PDLIM1, FAM107A, SPNS1, LAP3, MT-ND3, TMEM88, CELF1, IMPA2, WTIP, NR1H3, PEAR1, TRAPPC1, POU2F2, SEPTIN7, APP, HLA-DPA1, CCDC69, NIBAN1, CTSO, ADCY3, C3AR1, GAS7, NOTCH1, CHST15, NR2F2, MAP3K20, RAB11A, MTCL2, ARHGAP24, SELE, DENND3, RERGL, TPM1, SNX2, SRGAP2B, OLFML2A, CD93, C1orf162, SLCO4A1, ARHGEF10L, IFI16, XAF1, PDGFD, NUAK1, FGD5, DOCK4, TTLL3, ZBTB16, KLF11, SRPX, SLCO3A1, CABIN1, SQOR, SCP2, FGD4, SERPINF1, RAP2B, CD68, FLI1, LEPR, SNX15, SBF2, CLCN7, GJA4, CES1, AASS, NNT, CLEC7A, NFKBID, SH3PXD2B, CYYR1, FKBP1A, TMT1A, S100A9, UBLCP1, PLPP1, MPEG1, CTSZ, SHKBP1, SGSM3, IGFBP4, LRRC32, CD248, PWWP3A, FUCA1, NCKAP1L, SLC7A8, NEDD9, TBC1D16, ANTKMT, PLXND1, AKR1C3, GIMAP7, C17orf58, SLC7A7, PRXL2A, ACKR1, GNAQ, EMILIN2, COL18A1, FSTL3, CCL4, C1QB, ACTB, KIAA1217, AP1B1, TNS1, SHE, MAP1A, MEF2C, HAS1, SLC15A3, PTPRB, SPNS2, STOM, CPM, TPP1, MAPK3, NOTCH3, GPR34, SELENOP, GRN, ADAMTS4, ARRB1, CLIP4, ITGAM, PXN, TSPAN15, TCF7L1, SEPTIN11, TREM1, KANK3, ST3GAL5, C1QTNF1, LCP1, WWP1, VIT, CSF2RB, NPEPL1, PLAU, CD74, MINDY2, LYST, NOVA1, SLC66A3, NPR1, RGL1, CASP7, CLN8, DDAH2, ADAM15, MCOLN1, HLA-DQB1, PPP1R12B, GNS, SVEP1, MOB3B, RARRES1, PLCB1, UNC93B1, FGL2, HLA-DPB1, SGMS1, CCL3, ACP2, FABP4, NAPRT, FAM110D, ATP5F1E, ICAM2, PALLD, PELI2, EMCN, SH3GLB2, PTPN6, CARD8, PCMTD2, RASGRP2, GNAI1, MYC, ANTXR2, ADAMTS5, ARHGAP31, AHR, CARD16, PIK3C2A, P2RX4, TMSB10, RPP21, ENTPD1, PPP1R9B, PPM1F, CRLF1, ROBO4, F13A1, LIPA, APOLD1, POLD4, CLIC5, PHLDB1, MAP3K1, SEPTIN10, ENPP4, TUG1, SLC71A1, DMXL2, SFRP1, ARHGAP1, C1QC, RAB31, MTLN, RNASE6, RO60, STXBP6, RUFY3, ZFHX4, CXCL8, TINAGL1, CIAO2A, GSTK1, ADAMTS1, SRGAP2C, SMAD1, FLNB, IRX3, NDUFA13, SULT1A1, MS4A6A, CD84, DCLK1, LRRC8C, AIF1, RSPO3, CAVIN2, MACROH2A1, ENG, DBNDD2, HEXD, PTGIS, MSX1, ANXA11, ADAP2, NAIP, GK5, ABCA6, INAFM1, RALGAPA2, LTBP4, SEMA6A, CAMK2G, LGI4, FES, CELF2, SLC43A2, PGD, ARRDC1, UBE2V1, RBM47, C2CD4B, TNFAIP2, JUN, ITPK1, ADH1C, TBC1D9, NCOA2, EDNRB, AKAP12, OTULINL, HMGN4, STING1, MFSD1, ZNF410, S100A4, SYNPO2, ADA2, GPSM3, GFOD1, DDI2, NAGA, NUDT3, UBE2L6, EBF2, SPI1, DAAM1, EFHD2, LPP, PLEK, MRPL38, MNDA, MICOS13, BCAM, SOCS3, CYB5A, GBA1, PLEKHO1, ADCY4, LMCD1, WASHC4, EPB41L1, HHEX, TCIRG1, JUP, TAGLN, CCL14, PON2, RPL36A, GNG11, HNMT, APOD, UGGT1, CD53, IGFBP3, IGFBP5, ITGB8, NAV1, ZBTB8A, LIFR, CLEC3B, ATR, HLA-DRB5, RIN2, LILRB5, EBF3, CXCL12, PPARG, CTNND1, IPO9, ACTN4, ITPR1, GIMAP4, TSPAN7, LYZ, TMEM35B, DAPK1, AGL, TPST2, RNASE1, CYB5R4, C11orf96, GM2A, BMP2K, RASGEF1B, SHTN1, CALCRL, CDC42EP2, CTTNBP2

Column: 42003_2025_8586_MOESM2_ESM.xlsx-Supplementary_Data_4-Unnamed_16
Genes (301): DDIT4L, OSBPL10, COL27A1, CCN2, WSCD2, USP6NL, COXFA4L3, FRZB, CHRDL2, MDFI, SDK2, APOD, COL2A1, CYTL1, MT1G, PCSK1N, SCUBE1, POPDC3, OGN, ATF7IP2, LOXL4, TNFRSF12A, INHBA, GLDN, ANOS1, SEMA3A, HYOU1, MALL, SPP1, TIAM2, CITED4, ECRG4, MINPP1, LVRN, HAPLN1, SERPINA5, TGFBR3L, MSMP, CHST3, IFITM10, CILP2, TNFRSF11B, FAN1, ENTPD7, PRKCZ, S100A2, HS3ST3A1, COL11A2, HMGA1, DMKN, NPAS2, HHIPL2, SOX9, MT1X, CHI3L1, HMGCR, RAB11FIP4, SLC5A3, NT5E, BMP2, GLRX2, CLEC3A, TPD52, SLC1A1, MT2A, MSMO1, COL9A3, IBSP, SOD3, NRP2, NRK, DUSP14, IGFBP3, MOXD1, C1orf56, TCEAL2, MAP2K6, FOXA3, NME1, CDC42SE1, CNTFR, RBP4, FDPS, NKX3-1, PAPPA, WWP2, TSPAN6, SEMA3E, GPC6, PYCR1, SLC7A2, B4GALT6, DIO3, NPAS3, PUS10, ENHO, CDK2AP1, CHAC1, HMGCS1, SMOC2, ENPP1, CTH, TAC1, ITPR3, CD8B2, AOC2, TCEAL6, NICOL1, CTHRC1, GSTO2, TUSC3, ZNF593, RARRES2, CDKN2B, ACAN, SEMA3D, S100A13, PPP4R4, FGF2, CDH19, ITGA10, S100A3, CHST10, FAM43A, SERPINA1, SOX8, PODNL1, GCAT, C8orf88, SLC20A1, NMB, SMO, ELF3, SPARC, TNNT3, ADAMTS6, MCOLN2, ADAMTSL2, CNMD, BEST1, ALDH1A2, DRC11, NEBL, CPAMD8, G0S2, STK38L, CHI3L2, SMOX, ASNS, MSRB1, GDF10, FST, FMOD, NUPR2, TRPV4, B3GNT5, PLOD2, TUBB2B, NAPG, EMILIN3, CLU, B3GNT7, S100A16, FBLN7, FTH1, SWI5, ADK, KCNQ5, PTH1R, EGFLAM, FGFRL1, ABCA5, BAIAP2L1, FOXC2, KRT8, ARHGAP42, GPT2, UGDH, FBXO2, DYNC1I1, MMP3, MATN3, OMD, FGFBP2, ZNF385D, RAMAC, MIA, WIF1, MELTF, AOPEP, DNAH11, CCN1, RNF212, AXIN2, SERPINE2, MGP, MT1E, RGS3, RHOD, PAPSS2, TF, CFH, BMP6, H1-1, KIAA1755, MT1M, PHGDH, PTS, LDLRAD3, CCN6, CHAD, TSC22D1, SDC4, GPSM1, POPDC1, SOD2, PTRH2, CD55, CABCOCO1, DSP, COL11A1, BAALC, PXYLP1, FZD9, KCNMA1, CRISPLD1, COL9A2, UPP1, CST6, C1QTNF8, STK26, FN1, MIPOL1, TXN, HDAC9, FOXD2, SRPK1, H1-2, ADGRG6, SEC61G, EDIL3, CHADL, HBB, SSR3, CYP51A1, PDPN, SLC14A1, FGFR3, EIF4EBP1, PCOLCE2, PRDX1, DNER, C11orf96, FGFR2, SPINT2, KIAA1549, RCAN1, RAMP1, FGF1, DSG2, S100B, KRT18, TPD52L1, P3H2, DSC2, SHISA2, ICAM1, COL9A1, BCL2, RFLNB, IVNS1ABP, SSTR2, H1-4, SNORC, COLGALT2, TSPAN13, LCN2, SCIN, PPP1R14C, ITIH6, S100A1, GREM1, FOXD1, ATP1B1, MIF, BAMBI, IL11, PDCD5, LAMB3, AGPAT5, LRRC75A, XYLT1, CCL20, SCRG1, SERPINA3, SQLE, BZW1, MT1H, PSAT1, DLX5, TNS3
